Paper: PMC6739105 (part 11 of 20)
Gene lists read by software from the paper's tables and supplementary files (Rummagene). Names were converted to human gene symbols, whatever the organism studied; row order is not kept.

Column: aau4139_Table_S2.xlsx-CMCFinalOut-Unnamed_89
Caption: Table S2
Genes (420): ABCB8, ABT1, ACAD9, ACTR1A, ADCY1, ADCY6, ADGRV1, ADO, AGFG1, AIFM3, AJM1, AKR1C1, AMIGO1, ANKLE2, ANKRD46, AP3M1, AP3S1, API5, APLF, APOO, AQP1, ARFGAP3, ARHGAP12, ARHGEF25, ARID2, ARIH2, ARL5B, ARL8B, ASPDH, ATL1, ATL3, ATP5F1C, ATP5MC1, ATP5MK, ATP6AP2, ATP6V0D1, ATXN7L3B, AURKAIP1, B4GALNT4, BCAP31, BCL2L1, BEND4, BMI1, BOLA1, BRD7, BRWD1, BTRC, C1orf35, C2CD4C, C3orf80, CACNB4, CAMKV, CCDC112, CCDC184, CCK, CCNL2, CCR1, CDC42BPB, CDC42SE1, CEBPD, CEP97, CFAP44, CGGBP1, CHD9, CHIC1, CHRNA7, CHST1, CIBAR1, CKAP5, CKLF, CMTM4, CNTNAP2, COL26A1, CPLX1, CRIP2, CRPPA, CRYZL1, CSPG4, CTDSP2, CTR9, CUL5, CUX1, CYP4F11, DCAF4L1, DCC, DDB1, DDRGK1, DDX3X, DDX42, DGKQ, DHX36, DNAJC18, DOLK, DRG1, DTX3, ECI1, EIF1AX, EIF4EBP2, ELOVL6, EMILIN3, ENC1, ENTPD4, ENTPD6, EPHA10, ERC2, ERVMER34-1, EXOSC6, EXTL2, FADS3, FAF1, FAM133A, FAM216A, FAM217B, FAM229B, FAM53B, FASTKD5, FAT3, FBXO28, FBXO45, FGF13, FIS1, FOCAD, FOS, FUBP1, G6PC3, GAN, GFOD1, GHITM, GIGYF2, GJD2, GNG10, GNS, GOLIM4, GOLM2, GPR22, GPR88, GRAMD1C, GRIA1, GRIN2C, GRIN3A, GRPEL2, GSTA4, H2AZ1, H2BC12, H2BC15, H2BC21, H4C3, HACD2, HADH, HMGB2, HNRNPA0, HSBP1, IGSF11, IGSF3, INTS6L, IPO7, IRF2BP2, JAKMIP2, JPT1, KCNH8, KCNMA1, KCNS2, KCTD12, KIAA0408, KIAA0753, KIAA1671, KLHL15, KMT5A, LAMB2, LCMT1, LDB1, LEMD3, LINGO3, LMAN2, LMTK2, LOC730098, LRRC20, LRRC3B, LRRC4C, LRRC75A, LRRC8D, LRRTM3, LSAMP, LSM14A, LSM2, LYNX1, LYRM9, LZTFL1, MACO1, MAF, MAK16, MAP2K1, MAP6D1, MAPK11, MAPKAPK2, MARS1, MCTS1, MCU, MDM4, MDP1, METTL23, METTL9, MEX3B, MEX3D, MFAP1, MIOS, MITF, MPC2, MPPED1, MRPS17, MSRA, MVB12B, MYT1L, NAA35, NADK2, NAP1L5, NCKAP5L, NCSTN, NDUFA12, NDUFA6, NDUFS3, NEK7, NEURL4, NF1, NGRN, NMB, NOL9, NOP9, NPIPA1, NPLOC4, NRAS, NRBP2, NUDT11, OPA1, PAFAH1B2, PCDH9, PCF11, PCMTD2, PCP4, PDCD6, PDE2A, PDGFA, PDZD8, PEX19, PGAP1, PGBD5, PHYHIP, PI4KA, PIGN, PJA1, PKDCC, PLEC, PLPP5, PLRG1, PLSCR1, PNMA2, PNMA5, POM121, PPID, PPM1D, PPME1, PPP1CB, PPP1CC, PPP1R21, PPP1R3E, PPP2R2B, PRDX3, PRELID1, PRKCE, PRKDC, PRMT3, PRR13, PRR14L, PSENEN, PSMD1, PTAR1, PTGR3, PTK2, PTTG1IP, PURG, PUS1, PWWP2B, RAB11FIP1, RAB12, RAB33B, RAB8A, RADX, RALGAPA2, RALYL, RBFOX3, RCAN2, RNF103, RNF133, RNF41, RNF44, RPS6KL1, SANBR, SBK1, SCLT1, SEMA4A, SEMA6B, SEPTIN5, SEPTIN9, SFT2D2, SGMS1, SGPL1, SH3BGR, SH3BGRL2, SHISA4, SHISA6, SIPA1L1, SLC22A5, SLC25A22, SLC35B4, SLC35G2, SLC4A2, SLC6A17, SLIT1, SLIT3, SMARCAD1, SMARCC1, SMIM13, SMURF1, SNN, SOCS4, SOCS6, SON, SORT1, SOX13, SPINT2, SPMIP6, SPRYD3, SRGAP2B, SSNA1, STMN3, STT3B, STUM, SUMO3, SVOP, TAF1D, TAFA2, TBC1D24, TCEAL3, TCTN1, TDRP, TECPR1, TEX264, THAP7, THOP1, TLE1, TMEM126A, TMEM130, TMEM141, TMEM170B, TMEM250, TMPPE, TMSB4X, TMX3, TOB2, TOMM5, TOMM7, TPP2, TPRG1, TSEN34, TSN, TTC39C, TTC4, TUBB4B, UBE2E1, UBE2V2, UBL5, UNC119B, USP1, USP38, UVRAG, VAMP2, VAT1L, VPS52, VPS72, WDCP, WIPF2, WNK2, WSB2, XRCC6, YOD1, ZBED5, ZBTB10, ZBTB38, ZBTB44, ZCCHC18, ZDHHC20, ZDHHC23, ZFP90, ZFYVE19, ZHX3, ZKSCAN5, ZNF136, ZNF143, ZNF234, ZNF276, ZNF322, ZNF35, ZNF354C, ZNF420, ZNF44, ZNF493, ZNF519, ZNF546, ZNF571, ZNF585A, ZNF609, ZNF627, ZNF641, ZNF717, ZNF81, ZNF830, ZNF844, ZNF845, ZSCAN26, ZWILCH

Column: aau4139_Table_S2.xlsx-CMCFinalOut-Unnamed_91
Caption: Table S2
Genes (382): ABCF1, ABLIM3, ACSL6, ADAMTSL2, ADARB1, ADGRB1, ADH5, ADO, AFAP1L2, AJAP1, AKT1, AKTIP, ALDH1A1, ALG11, ANKRD28, ANKRD65, ANO4, AP1S3, AP3S1, API5, APOO, ARHGDIG, ARHGEF25, ARHGEF3, ARID5A, ARIH1, ARMCX4, ARMCX6, ARPC4, ASB13, ASB8, ASPHD1, ASPSCR1, ASTN1, ATG7, ATMIN, ATP5PO, ATXN7L3B, BAALC, BAZ1A, BCL2L1, BCLAF3, BDNF, BLCAP, BORCS6, BRMS1, BTBD9, C1QA, C1QTNF4, CABLES1, CALHM1, CAMK1D, CAP1, CAPRIN1, CAPS2, CAPZA2, CBR1, CBX6, CCDC178, CCDC184, CCDC7, CCDC9B, CCSER1, CCT3, CENPX, CEP95, CFAP47, CFAP52, CHCHD10, CHID1, CHMP1B, CHP1, CIAO1, CKMT1B, CLPX, CMSS1, CNBP, COA5, COX8A, COXFA4, CPNE7, CSGALNACT2, CSNK2B, CSTF2T, CTNNBIP1, CYB561D1, CYP7B1, CYRIA, DCAF12L2, DCAF16, DCC, DCUN1D3, DDB1, DDX28, DDX42, DENND4B, DENND5A, DHX9, DIO2, DNAH14, DPY19L3, DPYD, DYNC1H1, DYNLL2, EID1, EIF1, EIF1AD, EMB, ENSA, EPHX4, ERBB4, ERI2, ETV5, EXOSC4, FADS3, FAM131A, FAM133A, FAM133B, FAM161A, FAM217B, FAM220A, FAM221A, FAM229B, FAN1, FARSA, FBXO33, FLII, FNDC9, FOXO4, FTH1, GALNT17, GALNT9, GDAP2, GET3, GM2A, GOLGA2, GPANK1, GPR19, GPX3, GRB2, GRIN2A, GRINA, GSPT2, H2AZ1, H2BC4, HAPSTR1, HDAC2, HELZ, HLA-DPB1, HMGN1, HNRNPDL, HNRNPH1, HRAS, HSBP1, IBA57, INO80E, INPP5F, IP6K3, ISCA1, ITSN2, JAZF1, KBTBD11, KCMF1, KCNH7, KCNIP1, KCNJ12, KCTD6, KIAA0408, KIAA0825, KIAA1143, KIF13B, KIFBP, KLHL32, KMT2D, KMT5A, LAGE3, LARP6, LCMT1, LCMT2, LCOR, LDB1, LRFN5, LRRC58, LSM14A, LYRM4, MALT1, MAN1A2, MAP10, MAP7D2, MCRIP1, MCTP1, MED19, MEX3C, MFF, MGAT4B, MLLT3, MMP17, MOAP1, MPPED1, MRPL20, MRPS11, MRPS18B, MRPS6, MTSS1, MTX3, NAP1L5, NARS1, NCKIPSD, NCR3LG1, NELFB, NETO2, NF1, NFS1, NHSL2, NKAIN3, NME2, NME6, NPIPB5, NPLOC4, NPTXR, NR1D2, NR2F2, NSD3, NT5DC1, NTNG2, NUDCD2, NUDT11, NUP62, OTOGL, PAK2, PARP8, PCDHGC5, PCGF5, PDE2A, PEX26, PFDN6, PGAM5, PGAP4, PHIP, PHYHIPL, PIK3R4, PIRT, PLK2, PMP2, PNMA2, PNMA3, PNMA8A, POLR1C, POU6F1, PPP4R2, PPTC7, PRKCB, PRKDC, PRMT2, PRR13, PSAP, PSD3, PSENEN, PSMC3, PSMD1, PTAR1, PTDSS1, PTER, PTMA, PYGO2, RAB8B, RACGAP1, RAD21, RAD54B, RALGAPB, RBBP4, RGS16, RGS7BP, RIC8A, RMP64, RNF103, RNF169, RNF187, RNF5, RPF2, RPL38, RPN1, RPRML, RPS6KA3, RSPO2, RSPRY1, RTN4RL2, RYR2, RYR3, SACM1L, SCG5, SCN9A, SCOC, SDHAF3, SELENOM, SELENOW, SEPTIN9, SERPINA1, SESTD1, SFI1, SIAH2, SLC16A9, SLC35E3, SLC61A1, SMAD2, SMG5, SMIM10L2B, SMIM29, SNX30, SP1, SP3, SPINT2, SPOCK3, SPRN, SPTSSB, SRGAP3, STAT5B, STK38L, STRN3, SYT3, TAF10, TCF4, TET1, TET2, TIPE1, TLE1, TM4SF18, TMEM129, TMEM141, TMEM41B, TMT1A, TOGARAM1, TOPBP1, TPPP, TRIM16, TRIM44, TRUB1, TSLIG1, TSN, TTC14, TUBB, TYW1, UBALD2, UBAP1, UQCC3, USP39, VANGL2, VCF2, VCP, VDAC1, VKORC1L1, VPS39, VTI1A, WASHC5, WBP1, WDFY3, WIPF2, WNT9A, XKR4, XRCC6, ZBTB14, ZBTB18, ZBTB38, ZBTB44, ZC3H6, ZDBF2, ZEB1, ZFP62, ZFPM2, ZHX3, ZMYM6, ZNF26, ZNF322, ZNF483, ZNF594, ZNF627, ZNF652, ZNF675, ZNF770, ZNF844, ZNF879, ZSCAN26

Column: aau4139_Table_S2.xlsx-CMCFinalOut-Unnamed_93
Caption: Table S2
Genes (350): ACAA2, ADGRG1, ADRB2, AGRN, ANKRD46, ANO6, AP1G1, AP5Z1, ARC, ARF4, ARFGAP2, ARFIP2, ARHGDIG, ARHGEF28, ARL4D, ARL6IP6, ARPC4, ASPDH, ASPSCR1, ATG7, ATMIN, ATP5MC3, ATP5MF, ATXN7L3B, B3GALT1, BCAP31, BEX3, BMERB1, BRD10, BRD2, BRINP2, C11orf87, C14orf119, C19orf81, C1D, C1QL3, C1QTNF4, C2CD4C, C6orf120, CACNA1B, CAPZA2, CBX6, CCDC106, CCDC43, CCDC85C, CCK, CD163, CD2BP2, CD47, CEND1, CES2, CFAP46, CHML, CHMP1B, CHST11, CHST6, CIBAR1, CKMT1B, CLIC2, CLIC4, COA4, COL14A1, COL24A1, COPG1, COPS8, COXFA4, CPLX2, CRIP2, CRYZL1, CSRNP3, CTNNB1, CTSF, CYB561D1, CYCS, DCTN5, DCUN1D3, DDAH1, DDOST, DHRSX, DHX9, DIO2, DNAAF2, DNAJC24, DPY19L1, DPYD, DYNLL2, ECI2, EGFL7, EID1, EIF3F, ELOVL2, EMB, EME2, EPM2AIP1, ERBB4, F2R, FAM107A, FAM120C, FAM174A, FAM3C, FAM53B, FBXO45, FIS1, FOXJ3, GABARAP, GDAP2, GDI1, GEMIN4, GET3, GJC2, GK, GLT1D1, GMFB, GOLM2, GPANK1, GPR107, GRIN3A, GRM3, GSTK1, GSTM2, GSTO1, H2AC6, H2BC13, H2BC15, HLA-E, HNRNPAB, HNRNPK, HNRNPU, HPRT1, HSPA12A, HYI, IBA57, IGFBP6, IGIP, INO80E, INPPL1, INSYN1, IPO7, IPO9, ISLR2, JAKMIP2, KBTBD8, KCNS2, KDM1B, KIAA0825, KIAA1143, KIAA1586, KIAA1671, KLHL36, LAGE3, LARP6, LCOR, LRBA, LRRC10B, LRRC55, LTN1, LY6H, MACIR, MAFG, MAK16, MALSU1, MALT1, MC4R, MED19, METTL9, MIB2, MICOS10, MIGA1, MOB1B, MRPL20, MRPL23, MSL1, MSL2, MZT1, NAA16, NAA35, NACA, NALF1, NAP1L2, NCAM1, NETO2, NF2, NFXL1, NHLRC2, NICOL1, NKAIN2, NKRF, NMNAT1, NOS1AP, NSG1, NSMCE3, NSMF, NSUN6, NUDT21, NUP58, OTUB1, P2RY13, PABIR1, PBX1, PCDHAC2, PCDHGC3, PCLO, PCMTD2, PDP1, PGAP4, PGBD5, PIGN, PIGP, PIK3CD, PLIN1, PLN, PLPP5, PLXNB3, PMPCA, PNMA2, PNMA3, PNMA5, PNMA8B, POLR2A, POLR2L, PPARA, PRKAR1B, PRKG1, PRMT6, PRRC2A, PSAP, PSENEN, PSMD2, PTCH1, PTPN13, RAB40C, RABIF, RAP2B, RBM33, RCAN2, RIMOC1, RIOX2, RPL17, RPL36A, RPL36AL, RPP21, RSL1D1, RTL6, RYK, S100A6, SAFB, SALL3, SAMD4B, SBK1, SCN8A, SELENOH, SERPINB8, SF3A3, SFI1, SIAH1, SLC35F6, SLC35G1, SLC61A1, SLC6A17, SLIT1, SMIM10L2A, SMIM43, SMURF1, SPOCK1, SRGAP2B, STK38L, STMN3, STRBP, SVIL, SVOP, SYN2, SYNPR, TAF5, TAGLN3, TCTN1, TDRP, TEF, TENM3, TEX264, TFDP1, THAP2, TLCD5, TMEM107, TMEM121B, TMEM141, TMEM167A, TMEM167B, TMEM178B, TMEM179, TMEM215, TMEM256, TMEM63C, TMEM70, TMLHE, TPCN1, TPP1, TPPP3, TRAPPC11, TRAPPC2L, TRIM52, TRIQK, TRMT61A, TSC22D4, TSLIG2, TSPYL2, TUFM, UBA7, UBB, UBE2E2, UBE2H, UBE2N, UBXN6, UQCRH, USP51, VAT1L, VCP, VCPIP1, VDAC2, VKORC1L1, VPS37D, VPS39, VSIG4, VSNL1, VSTM2B, WDFY3, XPO6, XRCC6, XTBD1, YIPF6, YME1L1, YPEL2, ZBTB22, ZBTB38, ZFP91, ZMAT1, ZNF24, ZNF248, ZNF316, ZNF35, ZNF358, ZNF398, ZNF420, ZNF43, ZNF462, ZNF480, ZNF562, ZNF646, ZNF660, ZNF75D, ZXDB

Column: aau4139_Table_S2.xlsx-CMCFinalOut-Unnamed_95
Caption: Table S2
Genes (316): ADAMTSL2, ADGRA1, ADSL, AGFG1, AHNAK2, AIFM3, AKAP19, AMY2B, ANKRD11, AP1G1, AP2A2, AP3S2, APH1B, ARHGEF12, ARL6IP6, ASPH, ATG9A, ATOH8, ATP5MF, ATP6AP2, ATP6V1G2, ATXN1L, ATXN7L3B, B3GLCT, BAP1, BAZ1A, BBIP1, BCL2L1, BLCAP, BLOC1S2, BTBD9, C17orf107, C5orf24, C6orf120, C6orf89, CACNG8, CALM1, CAPZA2, CAVIN4, CCDC14, CCT5, CERS1, CHIC1, CHP1, CHST11, CKMT1B, CLEC2L, CLK3, CNEP1R1, COPS6, CRACDL, CTBP2, CUX1, DAPK3, DAZAP2, DDAH2, DDX3X, DENND11, DENND5B, DIO2, DIRAS1, DIRAS2, DISP1, DLG4, DMXL1, DNHD1, DOLPP1, DTWD2, DYNLT3, ECI1, ECPAS, EID1, EIF3K, EMC10, EME2, EML6, ENC1, EPRS1, EWSR1, FADS3, FAM53B, FBXO34, FIBP, FIS1, FITM2, FLNA, FN3K, FOXO4, FRAT1, GALNT11, GAP43, GBA1, GDI1, GET3, GFPT1, GLTPD2, GM2A, GNG2, GNL1, GPR135, GPR137, GPR162, GRAMD2B, HABP2, HDAC2, HECTD4, HELZ, HNRNPA0, HNRNPUL2, HOMER1, HTRA1, HTT, ICE1, ILRUN, IPO7, IQCJ, ITGA1, ITGBL1, JAKMIP2, JPT1, KBTBD6, KCNQ3, KIAA0825, KICS2, KLHDC2, KLHL15, KMT2D, KPNA5, LAMTOR4, LDB1, LDB2, LENG8, LHFPL6, LINGO1, LRP1B, LSM1, LSM14A, MAFK, MAOA, MAP6, MAP7D2, MAPDA, METTL6, MID1IP1, MIPOL1, MITF, MLLT11, MOAP1, MOG, MPHOSPH8, MPP7, MPPED1, MRAS, MRPL46, MRPL57, MTA2, MTCL2, MYBPC1, NCAM2, NDUFV1, NF1, NICOL1, NKIRAS1, NME1, NNMT, NR1D2, NRXN1, NYAP1, NYNRIN, OPLAH, OST4, OSTC, PACS2, PBOV1, PCDHGA9, PDE7B, PDZD8, PEG10, PGBD4, PHB1, PHKG2, PIK3R4, PIP5K1C, PLPP6, PNMA5, PNMA6F, PNMA8A, POFUT3, POLH, POLR2G, PPP1CC, PPP1R26, PPTC7, PRR29, PSME3IP1, PTPN11, PTPRT, PTRHD1, PXYLP1, R3HDM2, RAB8B, RAD54B, RALGAPA1, RCC1, REV1, RGMB, RNASEH1, RNF187, RPL39, RPS21, RTN4RL1, RYR3, S100A16, SALL3, SATB1, SBK1, SCAMP5, SDHD, SERPINB8, SGTB, SLC16A9, SLC48A1, SLC9A6, SLIT3, SLITRK5, SMAD3, SMIM29, SNRPD1, SPACA6, SPATS2L, SPNS2, SPRY4, SPTSSB, ST8SIA3, STARD10, STAT5B, STIP1, STYX, SVIP, SYN3, SYT12, TAB3, TAF13, TALDO1, TBK1, TCEA1, TCEAL5, TCIM, TDRD7, TERF1, TERF2IP, TFDP1, THY1, TMCC1, TMEM64, TMEM65, TMEM68, TMEM70, TMTC2, TMUB2, TMX2, TNKS, TOPORS, TOX, TPRA1, TPRG1L, TRAF6, TRAPPC9, TRIM13, TRIM41, TRUB2, TSN, TSPYL1, TSPYL4, UBAP1L, UBTD2, UNC119B, UNC13B, URM1, USP37, USP38, USP39, VKORC1, WIPI2, WNT10B, XPOT, XRCC6, ZBED8, ZBTB22, ZBTB33, ZBTB39, ZBTB7A, ZC3H6, ZDHHC13, ZDHHC18, ZDHHC23, ZHX3, ZIM2, ZNF292, ZNF398, ZNF420, ZNF432, ZNF462, ZNF468, ZNF483, ZNF493, ZNF527, ZNF555, ZNF652, ZNF678, ZNF680, ZNF721, ZNF746, ZNF780A, ZNF804B, ZSWIM1

Column: aau4139_Table_S2.xlsx-CMCFinalOut-Unnamed_97
Caption: Table S2
Genes (296): ABCE1, ADAMTSL2, ADGRL3, AHCYL2, AIFM3, AKAP19, ALKBH2, ALYREF, ANAPC2, ANAPC7, ANKLE2, AP1G1, AP2A2, APOD, ARHGDIG, ARHGEF28, ARMC10, BBIP1, BCAP31, BEX5, BORCS8, C1orf122, C6orf120, C6orf89, CA4, CACNB3, CCDC15, CD34, CDC42BPB, CDK5, CDK5R1, CERS6, CFAP90, CFL1, CHAMP1, CHMP6, CHTF8, CMTM4, CNP, COL11A2, COX14, COX19, COX5A, CRK, CTXN3, CUEDC1, CUX1, CYCS, CYP7B1, DBNDD2, DCTN5, DDX19A, DMD, DNAH14, DNAH17, DNAJC18, DPY19L3, DRD5, ECPAS, ECSCR, EIF3M, EWSR1, EYA3, FADS3, FAM133B, FAM163B, FAM169A, FAM20C, FAM228B, FAM229B, FBN1, FDX2, FIS1, FLNA, FNBP1, FOCAD, FRRS1L, GPN2, GPRASP2, GPRIN1, GSPT2, H2BC15, HAPSTR1, HDGFL2, HEY1, HMGN2, HMGN5, HNRNPF, HOPX, HR, HSBP1, HSPA12A, HSPA14, HSPA1L, HTT, IARS1, IBA57, INAFM2, IP6K1, ITSN2, KBTBD3, KCMF1, KCNJ10, KCNJ11, KCNJ12, KCNJ4, KCNV2, KCTD2, KIF13B, KIF19, KIFC2, KLHL14, KMT5A, LAMB2, LARP6, LCMT1, LEMD3, LHFPL6, LIMS1, LIN54, LONRF2, LRRC8C, LRRTM3, LSM14A, MACIR, MAP6D1, MCMBP, MEX3B, MEX3C, MICU3, MOAP1, MOB1B, MOSMO, MRFAP1, MRPL49, MRPL54, MRPS22, MT1M, MVB12B, MYL6B, NAA16, NAA20, NADSYN1, NAP1L3, NCAM1, NCBP1, NDUFAF8, NDUFS5, NELL2, NEU1, NHLRC3, NMRAL1, NOTCH1, NPLOC4, NR3C2, NSMCE1, NUDT11, NUDT21, OSTC, PAN3, PAQR9, PARP16, PBX1, PCCA, PDCD6, PDE2A, PDIK1L, PEX26, PFDN6, PGAM5, PIP4K2C, PJA2, PLEKHF2, PNMA8B, POLR3C, PPP1R14C, PPP1R9A, PRPF39, PSENEN, PSMD1, PSMD6, PTGR3, PTP4A2, RAB12, RAB31, RAB37, RABEP2, RACK1, RALYL, RBFOX3, RHNO1, RHPN1, RNF182, RNF187, RNPS1, RORB, RPE, RPGR, RPL37A, RPL39, RPP21, RRAGA, RTL6, RYR2, SACM1L, SALL3, SAMD12, SATB1, SBF2, SCAMP5, SERTAD2, SF1, SHMT2, SIAH1, SLC25A42, SLC35B4, SLC35F6, SLC41A2, SLC48A1, SMIM10L2B, SMIM17, SON, SP1, SPIRE2, SPOCK3, SPRED2, SPRN, SPRYD3, SPTSSA, SPTSSB, SRP72, SSR4, STAT5B, STK38L, STMN3, STUM, SUPT4H1, SV2B, SYT9, TADA2B, TCIM, THAP9, TM2D3, TMA16, TMEM141, TMEM17, TMEM203, TMEM237, TMEM41A, TMEM9B, TMSB4X, TMT1A, TNIK, TOP1, TPCN1, TRAF6, TRIB1, TRMT2B, TRUB1, TTLL3, TUBA1A, TUG1, UBALD2, UBE2V2, UBL5, UGT8, UQCRFS1, USP39, VCPIP1, VDAC2, VEGFB, WDR86, XTBD1, YIPF6, YJEFN3, YPEL2, ZBTB7B, ZFTRAF1, ZKSCAN8, ZNF180, ZNF248, ZNF277, ZNF282, ZNF358, ZNF383, ZNF395, ZNF398, ZNF440, ZNF461, ZNF485, ZNF511, ZNF546, ZNF655, ZNF708, ZNF771, ZNF892

Column: aau4139_Table_S2.xlsx-CMCFinalOut-Unnamed_99
Caption: Table S2
Genes (252): ACAA2, ACTG1, ADAR, AIDA, AKAP5, ALDH9A1, ANXA6, AP1S2, AR, ARHGDIG, ARHGEF25, ARIH1, ASB8, ASPHD1, ATG13, ATOH8, ATP2A2, ATP5MF, ATP6V1G2, ATXN7L3B, AXIN2, BPGM, BRINP2, BRK1, C1QB, CARNS1, CD2BP2, CEP57L1, CEP97, CERS1, CFAP44, CIBAR1, CIPC, CNP, COG8, COL24A1, COX5A, CSPG4, CTNNBIP1, CXXC5, CYS1, DAG1, DAPK1, DCK, DDAH2, DDIT3, DDX19A, DEAF1, DIO2, DIRAS1, DPM3, DYNC1I1, EFCAB14, EGLN2, EID1, EID2B, EIF4E1B, ENHO, EOLA1, ERCC6, ESRRA, ETV5, EXOG, FADS1, FADS3, FAM131A, FAM163B, FAM204A, FAM217B, FAM3C, FAM53B, FAM91A1, FANCM, FARSA, FBXL14, FBXO33, FDX1, FLNA, FMN1, FOCAD, FTO, GALNT10, GALNT9, GAP43, GDI1, GNG2, GNG7, GOLM2, GPANK1, GRINA, GSPT2, GYG1, H2BC18, H2BC5, H4C3, HARS1, HECTD4, HHIPL1, HIGD1A, HNRNPUL2, IARS1, IFT54, ILRUN, IMPDH2, JAKMIP1, KCNIP4, KIAA0753, KIF19, KLHL17, KPNA5, L3MBTL4, LCOR, LINGO2, LONRF3, LRRC10B, LSM14A, MACIR, MAFG, MALT1, MAP6D1, MARCHF5, MECP2, METTL9, MEX3B, MICOS10, MPPED1, MRPL23, MRPL57, MRPS23, MSL1, MTOR, MZT1, NAP1L5, NBR1, NELFB, NKAIN2, NPM2, NPTXR, NRG3, NUDT16, OSTC, PABIR1, PCDHGA10, PDE7B, PDHB, PGBD4, PIGG, PLCB1, PLIN1, PNMA3, POFUT4, PPIH, PPP1R26, PPP1R3E, PRDX2, PRNP, PRR14, PRR14L, PTK2, QDPR, RAB1B, RAD51AP2, RANBP6, RAP1GDS1, RAPH1, RASGEF1A, RBMXL1, RBPJ, RCBTB2, RHNO1, RNF220, RNF34, RORB, RPL35A, RXRA, S1PR1, SACS, SALL3, SAMD12, SCAND3, SCN2B, SCN9A, SDHD, SELENOM, SELENOW, SEMA6B, SFT2D2, SGMS1, SLC2A4, SLC35B2, SLITRK2, SMAD2, SMIM15, SNAI3, SNN, SNTB2, SP1, SPDYE5, SPINT2, SQSTM1, SRGAP1, SRP72, SRSF10, STIP1, STT3A, SVEP1, SYCP2, SYNJ2BP, TALDO1, TAOK1, TAPT1, TCF4, TENM3, TINCR, TMEM129, TMEM198, TMEM250, TMEM70, TOB2, TRAPPC11, TRAPPC8, TRIM27, TRRAP, TUBB, TUG1, UBB, UBE2E2, UBE2J1, UBE2L3, UTP14C, VAMP2, VDAC1, VPS33B, WBP1, WDR19, WSB2, XPOT, XRCC6, YTHDF2, ZBTB22, ZFP91, ZNF10, ZNF30, ZNF395, ZNF518A, ZNF550, ZNF583, ZNF598, ZNF620, ZNF789, ZNRF3, ZYG11B

Column: aau4139_Table_S2.xlsx-CMCFinalOut-Unnamed_101
Caption: Table S2
Genes (235): ABCF1, ACOX1, ACTG1, AFG3L2, AIF1, AMZ2, ANGEL2, APOD, AQP1, ARF4, ARL10, ARL2, ATG9A, ATL3, ATXN1L, ATXN7L3B, B3GALNT1, BICD2, BMERB1, BOK, BORCS6, BRD2, BSG, BTRC, C14orf119, C1QTNF1, C2CD2L, C2CD3, C2orf69, C6orf89, CALCOCO2, CALM1, CALM3, CAMKV, CASKIN1, CCDC43, CDIN1, CDK5R1, CEBPD, CEP131, CES4A, CHM, CKAP5, CLK3, CLMP, CLTB, CMTM4, CNIH2, CRACDL, CYCS, CYP4F11, DAG1, DEAF1, DEDD2, DPP7, DVL3, E2F6, EFCAB7, EID1, EIF4E1B, ELP5, ENTPD6, ERVMER34-1, EXOSC6, FAM120C, FAM167A, FAM229A, FBXO34, FCHO2, FLNA, FMN1, FOXJ3, FUBP1, FXYD1, GABRA5, GAN, GDAP2, GPRASP1, GRIN2A, H4C3, HMGN1, HMGN2, HNRNPAB, HSPA4, HSPB3, IFFO2, IFT70B, IL17RD, IMPDH2, INKA2, IPO9, ITIH2, ITPR1, KCNH7, KCNJ9, KCTD2, KIAA0753, KIFBP, KLF13, KLHL11, KLHL27, KLHL9, KMT5A, KYAT1, L3MBTL1, LCMT2, LEMD3, LIN54, LONRF2, LRBA, LRPPRC, LRRC8B, MALSU1, MAP2K1, MAPKBP1, MCRIP1, MCRIP2, MCTP1, MICOS10, MID1IP1, MITF, MOSMO, MRFAP1, MRFAP1L1, MRPL17, MRPL46, MSL1, NAA38, NAP1L2, NDUFS3, NEURL1B, NPTXR, NRAS, NRBP2, NT5M, NTNG2, OGA, OST4, P4HTM, PA2G4, PACS2, PARD6G, PCDHGA3, PCLO, PEG10, PELI1, PELI3, PGAM5, PGAP1, PJA1, PNMA6F, POFUT3, POLR1C, POLR3C, PPME1, PPP4R1, PSMC2, PSMD13, PURA, R3HDM2, RASGRP3, RCC2, RELA, RNF213, RNF5, ROM1, RPL39, RPS19BP1, RSL1D1, RUNDC1, RYR3, SALL3, SBK1, SCFD2, SCN3B, SCN8A, SERINC5, SERTM1, SH2B1, SH3BGR, SIAH2, SIRAL1, SLC38A11, SLC5A3, SMURF1, SORCS2, SOWAHA, SPDYE3, SPNS2, STUM, TALDO1, TBC1D9B, TCEA1, TCEAL8, TCF4, THAP7, TINCR, TMEM167A, TOR1AIP2, TRAPPC2L, TRIM46, TRMO, TRMT112, TSC22D3, TSPYL4, TUNAR, UBALD2, UBE2H, UBE2QL1, ULK1, UMAD1, USP38, WNT10B, WSB2, XRCC6, YPEL4, ZBED6, ZBTB2, ZBTB38, ZBTB44, ZBTB6, ZDHHC20, ZFP1, ZFTRAF1, ZFYVE27, ZKSCAN8, ZNF10, ZNF121, ZNF24, ZNF322, ZNF493, ZNF567, ZNF594, ZNF627, ZNF664

Column: aau4139_Table_S2.xlsx-CMCFinalOut-Unnamed_103
Caption: Table S2
Genes (212): ABCA1, ABCF1, ACBD4, AJM1, ALCAM, ALDH1A3, AMER1, ANKRD28, ANKRD36C, ANO5, AP1G2, AP3S2, APLF, APOO, ASPNAT, ATG13, ATXN1L, AURKAIP1, B3GALNT1, B4GALNT4, C14orf119, C19orf81, C2orf72, C4orf50, CEP170, CERCAM, CHAMP1, CHST1, CNIH2, CNTN2, COPS4, COX20, CRPPA, CSF1R, CTR9, DCAF12, DDAH2, DDB1, DDRGK1, DDX39B, DEAF1, DENND1B, DHTKD1, DMD, DNAJC18, DOK6, DRG1, EIF1, ENAH, ERICH3, ETV5, FAM204A, FBLL1, FIS1, FLRT2, FMNL2, FNIP1, GABBR1, GADD45GIP1, GAN, GAS1, GDAP2, GJC2, GNG5, GOLIM4, GPD1L, GPHN, GPRASP1, GRINA, GRM3, GSPT2, HELZ, HSPA1B, INKA2, IRAK1, ITPRID2, JAG2, JAK1, JAKMIP2, JUNB, KIF5B, KLHL15, LAGE3, LCLAT1, LCOR, LCORL, LIN54, LPAR1, LRIG2, LSAMP, MACO1, MAFG, MAGEH1, MEGF11, METTL23, MR1, MRPL33, MRPS16, MRPS17, NAP1L2, NAP1L3, NDUFA9, NDUFAF3, NELFB, NF1, NHLRC2, NIFK, NKRF, NOP10, NRAS, NRIP1, NUDT14, NUDT16L1, NWD2, OAZ2, OGT, PCDH9, PCDHGC3, PCSK1, PEG10, PGAP3, PGBD5, PKIA, PLA2R1, POMK, POU2F1, PPIA, PPP1CC, PRELID1, PROS1, PSMD2, PTTG1IP, PUF60, RHNO1, RIMOC1, RNF25, RNPS1, RORB, RPL23A, RPL41, RSBN1L, RSL1D1, RTN4RL1, RYR3, SART1, SCAMP5, SCN9A, SELENOW, SENP3, SERTAD2, SETD3, SH2B1, SH2D5, SHC4, SIK2, SLC61A1, SLC8A1, SLIT3, SMIM29, SNCG, SNTB1, SPRN, STMN3, SUZ12, SVIP, TAC3, TAL1, TALDO1, TAOK1, TFDP1, TIPE3, TLE1, TMEM107, TMEM151B, TMEM41B, TMSB4X, TOMM40L, TPRN, TRMT9B, TSLIG1, TSPYL2, TUBA1A, UBE2Z, USP51, USP7, USP8, UTP14C, VDAC1, WDR6, WDR82, WIPF2, WSB2, XKR7, ZBTB14, ZBTB21, ZBTB22, ZC3H6, ZDHHC17, ZDHHC18, ZFP62, ZNF12, ZNF316, ZNF461, ZNF565, ZNF566, ZNF583, ZNF652, ZNF692, ZNF74, ZNF749, ZNRF3, ZSWIM8

Column: aau4139_Table_S2.xlsx-CMCFinalOut-Unnamed_105
Caption: Table S2
Genes (198): ADAR, ADPGK, AKAP13, ANKRD35, ARHGEF12, ARIH2, ARL10, ARL6IP1, BACE1, BCAP31, BORCS8, BRINP2, BSDC1, C1QB, C1QTNF1, C1orf122, CBX6, CCDC57, CCDC69, CCDC97, CCNDBP1, CCPG1, CES4A, CFAP44, CHAMP1, CHM, CHML, CHP1, CHRNB1, CLIC2, CLP1, COL24A1, COPS3, COPS4, COPS8, CYP4X1, DAPK1, DBI, DCAF1, DIPK1C, DNER, DRD1, DRG1, EPM2AIP1, ERICH3, FAAP100, FADS3, FAM133B, FAM216A, FAR1, FASN, FBXL7, FRMD5, FZD4, GABRD, GAP43, GATD3, GEMIN4, GOLGA7B, GPAA1, GPX3, GRIN3A, GRINA, GRM3, GSN, H2AC21, H2BC21, HACD2, HAPSTR1, HAUS7, HGS, HMGN1, HSPA1A, IP6K1, IPO7, IRAK1, IST1, JAG2, JAK1, KCND3, KCTD2, KLHL14, KLHL32, KRT222, LASP1NB, LCOR, LRATD2, LRIG2, LYNX1, MAF1, MAFG, MAGED1, MAP10, MAPK11, MCRIP1, MDM4, MICOS10, MRFAP1, MRM3, MTHFR, NDUFA6, NDUFB1, NELL2, NEURL1B, NME1, NUDT4, NYNRIN, OSTC, PCDHGB2, PDE2A, PEG10, PEX13, PEX19, PI4KA, PIP5K1C, PJA1, PLA2G6, PLIN5, POU3F3, PPARA, PPP1R14B, PPP2R2D, PRPF8, RABL3, RABL6, RALGAPB, RBM10, RBMXL1, REPIN1, RNF26, RNF34, RNF5, RTL1, RUSC2, RXRB, SCAF8, SCFD2, SCN3A, SEMA3D, SETD3, SHMT2, SLC25A42, SLC26A11, SLC3A2, SLC9A6, SLC9B2, SLIT3, SLITRK5, SNRPE, SNX18, SOWAHB, SPIDR, SPTAN1, STMP1, STUM, STYX, SUMO3, SYNC, TFDP1, THAP11, THAP7, TMCO1, TMED3, TMEM167B, TMEM235, TRAPPC6B, TRIM27, TSPYL1, TSPYL4, TTLL3, TUBA1A, UBE2H, UBL5, UBLCP1, USP7, UTP14C, VCP, VPS37D, XPOT, YTHDF2, ZBTB14, ZBTB44, ZC3H18, ZDBF2, ZDHHC20, ZFP91, ZNF136, ZNF24, ZNF260, ZNF329, ZNF358, ZNF566, ZNF569, ZNF624, ZNF829, ZNF844, ZNF853, ZNF91

Column: aau4139_Table_S2.xlsx-CMCFinalOut-Unnamed_107
Caption: Table S2
Genes (176): ABCE1, ACBD7, AJAP1, AKAP17A, ANKLE2, APOD, ARHGEF28, ARID2, ARMCX2, ASPNAT, ATL1, ATXN1L, B4GALNT4, BACE1, BRICD5, BRSK2, C14orf132, C1QL3, CARNS1, CD2AP, CEBPD, CEBPZOS, CEP43, CHMP1B, CHST15, CHUK, CLSTN1, CLTC, COL24A1, COLEC12, COX14, CSTF2T, CTNND1, DDX39B, DEXI, DOCK11, DPF3, DPP7, DRAP1, DRG1, DUSP7, EML5, ENTPD3, ENTPD6, ERLIN2, EWSR1, EXTL1, FAM169A, FNDC5, GALT, GAN, GCNT1, GLUD1, GNB1L, GNL1, GPR135, GPR173, GPR22, GPRC5C, H2AC21, H2AC6, H2BC12, HAX1, HID1, HMGN1, HNRNPAB, IFITM10, IFT140, IP6K1, ITGA10, JAG2, JPT1, KLHDC2, KRT222, LRATD2, LSAMP, MAOA, METTL9, MIEF2, MMADHC, MORC3, MOSMO, N4BP2L2, NCR3LG1, NF1, NFS1, NICOL1, NPIPB4, NPM1, NSG1, PCDHGB7, PEX13, PFDN6, PGBD5, PHB2, PHLDA3, PIM3, PITPNB, PNMA8A, PNRC2, POLR2M, PPP1CC, PPP1R14B, PPP3R1, PRKDC, PRR13, PTPRM, RACK1, RAP1GDS1, RAPH1, RCC1, RNF103, RNF41, RNPS1, RPL35A, RPS19BP1, RUSC1, SDHD, SELENOW, SERPINI1, SETD3, SF3B3, SIAH1, SLC24A2, SLC25A22, SLC38A3, SMIM29, SMIM45, SMURF1, SMYD3, SOWAHB, SOX11, SPTSSA, SPTSSB, SUMO3, SUPT4H1, SYNGAP1, SYNPO, SYS1, TAFA2, TBK1, TCAF1, TCAIM, TCF4, TCP11L1, TECPR1, TEX264, TMEM121B, TMEM129, TMEM141, TMEM178B, TMEM183A, TMEM232, TMEM250, TRIM33, UBE2N, UBR1, USP1, USP24, XKR4, XPOT, YJEFN3, ZBED6, ZFP91, ZHX3, ZKSCAN5, ZNF277, ZNF383, ZNF407, ZNF48, ZNF491, ZNF546, ZNF607, ZNF623, ZNF675, ZNRD2

Column: aau4139_Table_S2.xlsx-CMCFinalOut-Unnamed_109
Caption: Table S2
Genes (163): ACSM5, ACTG1, AGBL3, AGPAT1, AIFM3, AMER3, AMIGO1, ANKFY1, ANKRD28, AP1G2, AP2A1, AP5Z1, API5, APOL6, ARFGAP2, ARHGEF28, ARID2, ARMCX6, ATP9B, ATXN7L3B, BEND5, BRINP2, BTRC, C2CD4C, C3orf70, C6orf120, CALN1, CALR, CAMTA1, CCDC184, CCDC30, CD55, CFAP90, CHID1, COPS8, CSNK2B, CTDNEP1, CTXND1, DAZAP2, DCTN1, DCUN1D3, DDX3X, DENND5B, DUSP19, DZIP3, EFCAB14, EIF3M, EPB41, ESYT1, EXOSC4, FAM131A, FAM133B, FAM174C, FANCB, FKBPL, FMNL3, FNTA, GET1, GET3, GLDC, GPR21, GSTM2, HNRNPAB, IARS1, IGF2R, ILF2, ILRUN, KBTBD3, KCNH8, KCNIP4, KCNJ10, KCTD2, KIAA1143, KNTC1, KPNA5, KYAT1, LCNL1, LCOR, LSM2, LTN1, MACIR, MAGEH1, MAIP1, MDP1, MFSD8, MGA, MOSMO, MRPS16, MRPS5, MRPS6, MSL2, MZT1, NAA38, NDUFA13, NDUFA6, NFASC, NKIRAS1, NR2C2, NRAS, NRG3, OGDHL, OPCML, OXSR1, PACS2, PACSIN3, PDE2A, PPARA, PPME1, PRKAR1B, PRRC2A, PSIP1, QTRT1, RBMXL1, RCAN2, RILPL1, RNF220, RNPC3, RNPS1, RORB, RPE, RTL10, S100A13, SANBR, SELENOH, SERINC5, SERTM1, SF3A3, SFT2D2, SH3TC2, SHISA7, SLC25A46, SLC26A11, SLC30A10, SLC5A3, SLC8A1, SLCO2A1, SMG5, SMIM18, SOWAHB, SPACA6, STOM, SUPT3H, SUPT4H1, TAFA5, TCEAL3, TFDP1, TLK1, TMEM170B, TMEM43, TMPPE, TNKS, TOMM20, TPPP, TUBB, UBE2Z, UBQLN4, VDAC1, VKORC1L1, ZDBF2, ZNF316, ZNF460, ZNF609, ZNF700

Column: aau4139_Table_S2.xlsx-CMCFinalOut-Unnamed_111
Caption: Table S2
Genes (147): ABCA1, ABCB8, ADIPOR1, AMER3, ANKRD13B, APOD, ARFGAP3, ARHGEF40, ASB8, ASPDH, ASRGL1, ATP6V1G2, ATXN7L3B, BACE1, BLCAP, BLOC1S4, C14orf132, C1QL3, CCDC183, CCDC71L, CCK, CDC42BPB, CHMP1B, CIAO1, CNTN2, COPG1, COPS3, CPEB1, CSNK2B, CYB561D1, DDX23, DHRS3, DIRAS3, DPF3, DPY19L3, DPYD, EGLN2, EGR3, FAHD2B, FAM120C, FAM216A, FAN1, FICD, FNDC9, GDI1, GET3, GLUD1, GPR137, GRIN2A, GSTK1, H2BC21, H3-3A, HEXIM1, HSPA14, HSPA1L, IQCJ, KANK2, KCND2, KCND3, KCNIP1, KLHDC1, KPNA5, KRT10, LCMT1, LIN28B, LRRC10B, LYNX1, LYRM4, MACIR, MAML2, MCTS1, MED14, MIB2, MPPED1, MRPL40, MRPS18B, MT1M, MTA2, NAP1L2, NIPSNAP1, NPAT, OGDHL, OTUD1, PCSK1, PGAM5, PIERCE2, PJA1, PPIA, PPP1CC, PPP1R26, PRAF2, PRKDC, PTK2, RAB40C, RAD51AP2, RBBP4, RND1, RNF220, RPL4, RTL6, RXFP1, SCAMP5, SELENOH, SERPINE3, SFMBT2, SGCB, SH2D5, SKA2, SLC25A46, SPC24, SSTR2, ST8SIA3, STMN3, TANGO2, TLCD5, TMSB4X, TOMM70, TPP1, TRNP1, TSPAN5, TSPYL1, TSPYL2, TTC39C, TUB, TUG1, UBE2F, UPP1, UQCR10, UVRAG, VDAC1, VEGFB, VPS16, WDFY3, WNK3, XPO6, XRCC6, YTHDF2, ZBTB22, ZFP62, ZHX3, ZNF121, ZNF254, ZNF383, ZNF398, ZNF440, ZNF700, ZNF766

Column: aau4139_Table_S2.xlsx-CMCFinalOut-Unnamed_113
Caption: Table S2
Genes (123): AGPAT1, AIFM3, ALDH1A3, ANKLE2, AP1S2, APOD, ARF4, ARL4D, ARMCX2, C1orf115, CAMK1D, CCDC149, CCT5, CEBPZOS, CFAP221, CIAO2B, CPEB1, CPT2, CRACDL, CSGALNACT2, CYCS, DACT3, DCTN5, DENND11, DLL1, DRAP1, ENTPD7, FAF1, FAM228B, FAM53B, FITM2, FNIP1, FOCAD, FRS2, GPC5, GPR162, GRINA, GRM7, H2BC21, KBTBD2, KIAA0408, KLHDC8B, LSM14A, MBP, MLLT11, MRPS6, MVB12B, MYSM1, NAP1L5, NBAS, NDUFS3, NELFB, NHLRC3, NPEPPS, NSMF, NUDT11, PAK2, PARG, PCDHGC3, PDE12, PIM3, PITPNA, PNMA8A, PNMA8B, PPME1, PPP3R1, PTRHD1, RABIF, RALGAPA2, RETREG2, RHNO1, RNPS1, RPP25L, RSL1D1, RTL1, S100A6, S100B, SDAD1, SIAH2, SIPA1L1, SKIC3, SLC25A22, SLC4A10, SMG5, SMIM10L2B, SND1, SNX7, SOWAHA, SP1, SPTY2D1, SRPRA, SULT1C4, SYNM, TIPARP, TMEM170A, TMEM178B, TMEM250, TOPORS, TPP1, TRIM27, TRNP1, TSEN15, TSPYL2, TTLL11, UBC, UBE2QL1, UBXN2B, VCP, VSTM5, WDR45, XPO6, XRCC6, ZBTB44, ZFP36L1, ZNF254, ZNF326, ZNF395, ZNF420, ZNF480, ZNF565, ZNF583, ZNF823, ZNF853

Column: aau4139_Table_S2.xlsx-CMCFinalOut-Unnamed_115
Caption: Table S2
Genes (118): ANKFY1, AP1G1, ARHGDIG, ATP2A2, ATXN1L, BLOC1S2, BORCS8, BTBD9, CACNB3, CARNS1, CCS, CD47, CEND1, CETN2, CHIC1, CHMP1B, CNOT7, CYS1, DAPK3, DHX36, DOLPP1, EGLN2, EXT2, EXTL2, FAR1, FGGY, FICD, FXYD1, GDAP2, H2BC21, HAUS7, HMGN2, HSD17B11, IL1RAP, IST1, LCMT1, LDB1, LYRM7, MAB21L1, MAD2L1, MAFG, MAN1A2, MANEAL, MARCHF5, MRPL33, MYL6B, NDUFA6, NEU4, NGB, NICOL1, NPTXR, NRBP2, NUDT16, NUP62, OST4, OXSR1, PACS2, PCBP2, PCDHGC5, PGAM5, PKIA, PNMA2, POMK, PPP3R1, PRR14L, PSAP, PSMA5, PTPN1, RACK1, RIMOC1, SAMD12, SAR1B, SCRIB, SECISBP2, SEMA4A, SETD2, SLC22A5, SLC35B4, SLC35F3, SLC5A3, SLITRK4, SND1, SPMIP6, SPOUT1, SQSTM1, SSNA1, ST8SIA3, TEAD1, TECPR2, TGOLN2, TLCD5, TM4SF18, TMEM135, TMEM141, TMEM181, TMX2, TNKS, TOPORS, TPP1, TPRN, UBE2QL1, UBR1, USP38, VPS33B, VPS52, WDR46, ZBED5, ZFP62, ZNF124, ZNF134, ZNF138, ZNF281, ZNF555, ZNF780A, ZNF81, ZNF841, ZNF91, ZXDB

Column: aau4139_Table_S2.xlsx-CMCFinalOut-Unnamed_117
Caption: Table S2
Genes (108): ANKRD36C, ARHGAP39, ARL6IP1, ATG4B, ATL1, ATP5PO, CKMT1B, CORO1B, CORO6, CYP2U1, DCAF12, DDB1, DDX3X, DENND4B, EMILIN3, ENTPD4, ENTPD7, ERO1A, ESRRG, FAM89B, FUNDC2, GDI1, GSPT2, HMGN2, ILRUN, IRAK1, KCNA2, KLF15, KLHDC1, KMT5A, KRT5, LNP1, LRTM2, LSM14A, LYRM4, MAGED1, MAP6, MAPK11, MARS2, MATCAP2, ME3, MMP17, MRPL40, MTA1, MZT1, NDUFA7, NDUFAF8, NHSL2, NKAIN3, NYNRIN, OPCML, PGAM1, PGP, PI4KA, PISD, PITPNA, PKDCC, PLPP6, PNMA2, PPM1K, PPP1R2, PSMD2, PTMA, PTPRT, RANBP2, RBM14, RPL14, RPRML, SCAMP5, SCAND1, SGTB, SH2B1, SIAH3, SIPA1L1, SLC20A1, SLIT1, SMG8, SMIM7, SPICE1, STARD10, STUM, STYX, SV2B, TEDC1, TLR7, TMEM141, TMEM170B, TNFRSF25, TNRC18, TRIM58, TRRAP, TSSC4, TUBB, TUBB4B, TXNRD1, VDAC1, YIF1A, ZMAT1, ZMYM4, ZNF248, ZNF32, ZNF441, ZNF461, ZNF607, ZNF667, ZNF75D, ZNF845, ZWILCH

Column: aau4139_Table_S2.xlsx-CMCFinalOut-Unnamed_119
Caption: Table S2
Genes (96): ADAM32, AGPAT1, AIDA, ANXA6, APEH, ARHGEF12, ATL1, ATP6V1G2, BRINP2, C2orf69, CANT1, CCDC186, CCK, CEP57L1, CES2, COG8, COPB2, CSNK2B, DCAF12, DNAH14, DNAJC9, ECI2, EID1, FADS3, FAF1, FAM228B, FUT1, GDI1, GPR85, H2AC21, IFITM10, KCNJ12, KIFBP, KRABD4, KRT222, LGR4, MACO1, MAF1, MAML2, MAN1A2, MANEAL, MICU3, MRPL20, MRTFB, NANOS1, NAP1L2, NCKAP5, NF2, NICOL1, NKAPL, PACSIN3, PARD6G, PCDHGC3, PDCD6, PET100, PFKM, PGP, PNMA2, PPME1, PRKCD, PTAR1, RORB, RPS6KA3, RUNDC1, SFMBT2, SKIC2, SLC35F6, SLC71A1, SMARCC1, SP3, SPRY3, SULT1C4, TADA3, TBKBP1, TCEAL9, TENM3, TMA7, TMEM65, TOPBP1, TPRG1, TRAPPC11, TRIP12, TUB, TVP23B, UBR3, UBXN2B, USP39, VDAC1, ZBTB10, ZNF441, ZNF461, ZNF485, ZNF569, ZNF667, ZNF708, ZNF771

Column: aau4139_Table_S2.xlsx-CMCFinalOut-Unnamed_121
Caption: Table S2
Genes (85): ADGRA1, ANXA4, AP2A1, APEH, ARHGEF25, ASB13, ASPDH, ATL3, ATP5PD, ATXN7L3B, BEGAIN, C2orf80, CAPZA2, CARNMT1, CCK, CCNDBP1, DLL1, DRG1, EMCN, FASTKD5, FBXO16, FOXJ3, FZD1, GAN, GDI1, GET3, GPX1, INSYN1, IPO9, IRS2, JPT1, KBTBD11, KRT10, LDB1, LDB2, LGR4, MACO1, MAP7D2, MIOS, MRPS6, NIF3L1, NIPSNAP3B, NPTXR, NRIP3, ORMDL3, PACS1, PACSIN3, PCCA, PCDHGA10, PEX26, PFDN6, PLCB1, PLPBP, PLRG1, PRRT4, PTTG1IP, PXK, RBM12, RIMOC1, RNF41, RNF5, RPL39, RPP21, RTKN2, SLC35B4, SMIM10L2A, SPARCL1, SV2B, TALDO1, TMEM250, TMEM9B, TMLHE, TOMM70, TZMP1, UBAP1L, UBE2J1, USP16, USP51, VAMP2, ZDBF2, ZNF347, ZNF35, ZNF470, ZNF607, ZNF692
